Source: Rummagene, which extracts columns of genes from supplementary tables. Genes are given as human symbols even where the study used another organism, and not in the table's order.

Genes (5): C6orf47 BAG6 GPANK1 CLIC1 PRB3
Column: ao5c08843.nxml-3-groups

Paper: PMC12854632
